Source: Rummagene, which extracts columns of genes from supplementary tables. Genes are given as human symbols even where the study used another organism, and not in the table's order.

Genes (15): TRIL, MEAK7, RPS10, ITIH4, NKD2, IL16, CASP1, BMP4, LGALS9, FPR1, MAP2K6, ABCG1, SULF1, DNAI3, SMOC1
Column: pnas.2311674120.sapp.pdf-0-Lead_genes

Genes (8): IL16, SULF1, TRIL, FGFR4, LGALS9, PLIN5, BMP4, PTGES
Column: pnas.2311674120.sapp.pdf-1-Unnamed_5

Paper: PMC10756296
